Paper: PMC11789347
Source: Rummagene, which extracts columns of genes from supplementary tables. Genes are given as human symbols even where the study used another organism, and not in the table's order.

Column: 12974_2024_3318_MOESM2_ESM.xlsx-Planilha2-Homeostatic_microglial_related_genes
Genes (29): CX3CR1, TMEM119, SALL1, JUN, BIN1, TXNIP, TGFBR1, MAFB, C1QA, MEF2A, TGFB1, P2RY12, CSF1R, ADGRG1, CTSS, SERINC3, OLFML3, EGR1, C1QC, GLUL, C1QB, GPR34, CST3, SPARC, SPI1, MERTK, TMSB4X, CCR5, SMAD3

Column: 12974_2024_3318_MOESM2_ESM.xlsx-Planilha2-Reactive_microglia_related_genes
Genes (48): MSR1, AXL, GUSB, GNAS, HEXB, CCL5, NOS2, SPP1, LILRB4, CLEC7A, TYROBP, B2M, FABP5, LPL, GRN, VEGFA, TREM2, GPNMB, TIMP2, CST7, CTSA, CTSL, CD9, TFEC, CYBB, LGALS3, CTSD, BHLHE40, CTSB, ACTB, MIF, CD63, CD52, IL1B, CCL2, SERPINE2, COX6A2, MARCKS, CD68, ETS2, HIF1A, CSF1, CD33, ITGAX, FTH1, ATF3, APOE, CADM1

Column: 12974_2024_3318_MOESM2_ESM.xlsx-Planilha2-Degeneration_PD_related_genes
Genes (219): MAPK15, LCK, CASP3, FGF2, PRKACG, PRKX, CSNK2A2, RAC2, PLCG2, SOS1, CCNE2, PAH, PRKACA, UBE2G2, RHOA, PTGS1, UBE2L3, PSMD13, HSPA8, RGS14, STX12, BDNF, LRRK2, STAT3, SLC6A3, YWHAZ, PAK6, PLCH1, CDK5R2, PRKCB, UBE2J2, SNCB, PIK3CB, PLCD3, PLD2, VAV2, HSPA1B, PAK1, BCL2L1, RGS18, VWF, HSPA9, PSMA1, BSN, PLCB4, ATP1A3, PF4, PLCL1, PSMB4, RELA, PSMB1, PRKCG, PIK3C2G, RGS17, PSMB3, VAV1, FGR, PIK3CG, PSMA8, UBE2G1, SNCA, ADORA2A, PRKACB, CDK5, HSPA1L, PRKN, MAPK10, CSNK1E, STAT1, ROCK1, PREX1, FYN, PDPK1, PIK3CA, PSMA7, SFN, SEPTIN5, TTBK1, YWHAB, SOCS5, PF4V1, TOR2A, SOCS7, PLA2G4A, MAPK14, TTBK2, CASP1, GAP43, PARK7, SOS2, PLCB1, FRK, FGF14, CASP8, PLCZ1, RHOC, MPP1, PLCB2, YWHAQ, PTK2B, SNCG, RRAS2, CSK, CUL1, PRKCA, APOC1, PTK2, SOCS4, CSNK2A1, AGRN, MAPK8, PRKCQ, GPR37L1, SHC1, REL, AATF, NDUFV2, STAT6, CSNK1A1, TH, PTEN, PAK4, MAPK13, PLCL2, RRAS, APLP1, STUB1, PINK1, GRK2, TOR1A, PSMA5, PSMA3, CSNK1G3, SOCS6, APLP2, CASP7, CCNE1, PLCD4, CSNK2B, PSMB10, BCL2, RHOG, MAPK7, SRC, MAPK1, RAC3, PRKCH, CTSB, PAK5, YES1, RGS1, GRK3, TPH1, PRKCI, PRKCZ, CASK, YWHAG, TPH2, PLCG1, PLCE1, SEPTIN1, HTRA2, UCHL1, HSPA6, CSNK1G2, CSNK1A1L, FBXW11, PSMA2, CDK5R1, HSPA5, PTAFR, HCK, PRKCE, CSNK1D, ACHE, MAPK9, RAF1, PAK3, TYK2, DBH, ELK1, PAK2, SEPTIN4, MAPK11, RGS4, STX7, MAPK3, BTRC, BAD, ABCD1, YWHAH, ROCK2, SOCS3, PSMA4, HSPA2, BCHE, PLCD1, RELB, PSMB7, CSNK1G1, BLK, YWHAE, PRKCD, MAPK12, PIK3CD, PTGS2, ESR1, VAV3, RAC1, XCR1, GPR37, RGS13, UBE2L6, SNCAIP, CHRNA7, PSMA6, BAX, PLCB3, RHOB

Column: 12974_2024_3318_MOESM2_ESM.xlsx-Planilha2-Inflammation_mediated_by_chemokine_and_cytokyne_signaling
Genes (184): JAK2, JUNB, FPR3, COL12A1, GRAP, CCL8, MAP3K3, ITGA1, GNB2, GNB4, MYH6, COL6A3, CCR5, FPR1, GNG4, IL25, GNG8, CCL18, MYO3A, MAP3K2, CXCR2, IL17C, ITPR3, COL14A1, ARRB2, CCL11, JMJD7-PLA2G4B, MYH7, GRK2, MRAS, IL1B, MYLK2, C5AR1, MYH3, CXCL8, CX3CL1, IL17B, COL6A5, IL6, ARPC5L, IFNAR2, CXCR5, CCR3, AKT2, MYH13, ARPC3, KRAS, MPP1, ITGA2, CCR8, LTB4R2, NFATC1, IFNG, MYH15, NFATC2, COL6A1, MYH9, MAPK1, IL17D, IL17A, AKT1, CCL22, MYLK, CCL26, IL15, BRAF, ARRB1, MYLK4, IFNGR1, AKT3, CCR10, ACTBL2, MYO3B, CXCR3, CCRL2, ACTG2, CXCR6, MYLK3, CCL3, MYH11, CCR2, CAMK2B, MAPK3, IFNAR1, GNA15, GRK3, INPP5D, ARPC2, CCR7, HRAS, ITPR2, CCR6, GNB1, CISH, MYH1, CCL21, ITGAL, ACTG1, COL21A1, NRAS, GNG2, INPPL1, GNA11, JUND, ADCY5, GNG12, CXCR4, GRK4, ACTA2, COL6A2, CX3CR1, CCL7, CDC42, IL36A, GRK7, CAMK2A, JUN, LTC4S, ITGB7, ALOX12, IL18, CXCL10, IFNGR2, NFKBIA, GRK6, ALOX5AP, MYH10, GRK5, IL5, MYH14, CCR9, ARPC1B, NFKB1, IL17F, NFATC3, CCL27, CYTH2, NFATC4, CCR4, ITGAM, MYH2, NFKBIB, IKBKB, C3AR1, ARAF, IL12A, NFKBIE, ACTA1, ITPR1, GNG3, COL6A6, CCR1, ADCY2, BCL3, MYH8, ARPC5, IL13, GRAP2, NFKB2, ITGA4, ACTC1, ALOX15, CASK, CCL20, MAP3K4, CCL5, ACTB, GNG5, NFAT5, CCL13, JAK1, GNB3, MYH7B, ITGB2, FPR2, IKBKE, ITGA9, CAMK2G, CCL4, CCL2, ADCY6, CAMK2D, GRB2, CXCR1
